Gene lists read by software from the paper's tables and supplementary files (Rummagene). Names were converted to human gene symbols, whatever the organism studied; row order is not kept.

Genes (10): JUN AKT1 HIF1A MAPK3 VEGFA TP53 MYC TNF CASP3 IL1B
Column: main.nxml-Table_3-Protein

Paper: PMC12203873
